Paper: PMC8220391
Source: Rummagene, which extracts columns of genes from supplementary tables. Genes are given as human symbols even where the study used another organism, and not in the table's order.

Column: mmc2.xlsx-PRISMA_profiles-Gene; mmc2.xlsx-PRISMA_FDRs-Gene
Caption: passed the significance threshold (FDR <0.1) in at least one peptide spot (Figure 2B, **Table S3**)  Table S3. PRISMA profiles and FDRs, related to Figures 1 and 3Table contains normalized LFQ intensities and FDRs of all proteins significantly enriched in at least one PRISMA peptide spot. The overlap with BioID and published CEBPA interactors is indicated
Genes (777): AARS1, ABCE1, ABCF1, ACLY, ACSL1, ACTG1, ACTN1, ACTN4, ACTR1A, ACTR2, ADAR, AHCY, AHSA1, AIMP2, AIP, AK6, ALDOA, ALKBH5, ALYREF, ANAPC7, ANLN, ANXA5, ANXA6, AP1B1, AP2B1, AP2M1, APEH, APEX1, ARHGAP15, ARHGDIA, ARHGDIB, ARHGEF2, ARL6IP4, ARPC1B, ARPC3, ASNS, ATIC, ATP1A1, ATP2A2, ATXN2, ATXN2L, AURKA, BAG1, BAG6, BANF1, BCAP31, BCAT1, BCL2L2, BCLAF1, BIN2, BLMH, BTF3, BTF3L4, BUB3, BUD23, BUD31, BZW1, BZW2, C11orf58, C19orf53, CAB39, CACYBP, CAD, CALU, CAMK2G, CAND1, CAP1, CAPG, CAPRIN1, CAPZA1, CAPZB, CC2D1A, CCAR2, CCDC12, CCDC7, CCNB1, CCT2, CCT3, CCT4, CCT5, CCT6A, CCT7, CCT8, CCZ1, CDC42, CDK13, CDK2, CDK7, CDK8, CDK9, CDKN2AIP, CEBPA, CEBPB, CELF1, CELF2, CEP170, CGGBP1, CHD4, CHD8, CHEK1, CHMP4B, CHMP5, CHTOP, CIAPIN1, CIRBP, CIT, CKAP5, CLASP1, CLIC1, CLINT1, CLTA, CLTB, CLTC, CMSS1, CNOT1, COPS3, COPS4, COPS5, CORO1A, CORO1C, CPNE1, CPSF6, CPSF7, CREBBP, CRIPT, CSDE1, CSNK1A1, CSNK2A1, CSNK2A2, CSTF3, CTPS1, CUL1, CUL3, CUTA, CZIB, DARS1, DAZAP1, DCD, DCPS, DCXR, DDX1, DDX17, DDX19B, DDX23, DDX39A, DDX3X, DDX41, DDX49, DDX5, DDX55, DDX6, DEK, DHX15, DIDO1, DIMT1, DNAJB1, DNAJC8, DNAJC9, DNM2, DNMT1, DOCK2, DOCK8, DPP3, DRG1, DTYMK, DYNC1H1, DYNC1LI1, DYNLRB1, ECPAS, EDC4, EDF1, EEF1A1, EEF1B2, EEF1D, EEF1E1, EEF1G, EEF2, EEFSEC, EIF1, EIF2A, EIF2S1, EIF2S2, EIF2S3, EIF4A1, EIF4A3, EIF4B, EIF4E, EIF4G2, EIF4H, EIF5, EIF5B, ELAVL1, ELMO1, ELOB, ELOC, EMG1, ENY2, EP300, EP400, EPRS1, ERGIC3, ERP29, ETF1, ETV6, EVL, EWSR1, EXOSC10, EZR, FAM120A, FAM32A, FAM76B, FANCI, FARSB, FASN, FDPS, FEN1, FIP1L1, FKBP3, FKBP4, FKBP5, FLNA, FLYWCH2, FNBP1, FOXK1, FRG1, FUBP1, FUBP3, FUS, G3BP1, G3BP2, GABARAPL2, GABPA, GABPB1, GAPDH, GATAD2A, GBE1, GDI2, GET4, GLO1, GLRX3, GLTP, GMFG, GMNN, GMPS, GOPC, GRB2, GRWD1, GSK3B, GSN, GSPT1, GSTP1, GTF2F1, GTF2F2, GTF2I, GTPBP1, GTSF1, H1-2, H1-5, H2AC20, H2BC15, H3-3A, H4C1, HADHA, HADHB, HAT1, HCFC1, HDAC1, HDAC2, HDGF, HDLBP, HEATR3, HEBP2, HELLS, HEXIM1, HLTF, HMGA1, HMGB1, HMGB2, HMGB3, HMGCS1, HMGN1, HMGN2, HMGN4, HMMR, HNRNPA0, HNRNPA1, HNRNPA2B1, HNRNPA3, HNRNPAB, HNRNPD, HNRNPDL, HNRNPK, HNRNPL, HNRNPLL, HNRNPR, HNRNPU, HNRNPUL1, HOMER3, HPCAL1, HPRT1, HSD17B4, HSPA1B, HSPA4, HSPH1, HYOU1, IARS1, IFI16, IGF2BP1, IGF2BP2, IGF2BP3, IK, ILF2, ILF3, ILK, IMPDH2, INPP5D, INTS12, IPO11, IPO7, IQGAP1, IRF2BP1, IRF2BP2, ITPA, KARS1, KAT2A, KAT8, KCNAB2, KHDRBS1, KHSRP, KIF11, KIF2A, KIF2C, KIF4A, KIF5B, KIFC1, KNTC1, KPNB1, LARP1, LARS1, LASP1, LCP1, LDHA, LDHB, LIG1, LIMD2, LMAN1, LRWD1, LSM12, LSM14A, LSM14B, LSM2, LSM5, LSM6, LSM7, MAGOHB, MAP2K7, MAP4, MAP7D1, MAPK1, MAT2A, MAT2B, MBNL1, MCM4, MCM5, MCM7, MCTS1, MED1, MED10, MED12, MED14, MED15, MED16, MED17, MED21, MED22, MED23, MED24, MED27, MED28, MED29, MED4, MED6, MED8, METAP2, MIF, MITD1, MKI67, MLKL, MNDA, MORC2, MORF4L1, MPO, MRE11, MRTO4, MSH2, MSH6, MSN, MTA2, MTHFD1, MTPN, MTREX, MVK, MYCBP2, MYL6, MZT2B, NAA10, NAA15, NAA50, NAE1, NARS1, NCAPD3, NCAPG2, NCF1, NEDD1, NEK6, NELFA, NELFB, NELFE, NHERF1, NIFK, NME2, NOC4L, NOLC1, NONO, NOP14, NOP2, NOP58, NOSIP, NPEPPS, NSFL1C, NSUN2, NSUN5, NTPCR, NUCKS1, NUDC, NUDT16L1, NUDT21, NUP153, NUP50, NUP93, NUSAP1, NUTF2, NXF1, OLA1, ORC3, ORC5, ORC6, OTUB1, PA2G4, PABPC1, PABPC4, PAF1, PAICS, PAK2, PARP1, PCBP2, PCLAF, PCM1, PCMT1, PCNP, PDAP1, PDCD5, PDCD6, PDIA3, PDIA4, PDS5A, PDS5B, PEBP1, PES1, PFDN1, PFDN2, PFDN5, PFDN6, PFKL, PFKM, PGAM1, PGK1, PHF6, PHGDH, PIN1, PIN4, PKM, PLIN3, PLK1, PLRG1, PNP, POLDIP3, POLR1D, PPA1, PPAT, PPIB, PPIH, PPIL2, PPME1, PPP3CA, PPP4R2, PPP4R3A, PPP5C, PQBP1, PRAM1, PRC1, PRDX1, PRKDC, PRKRIP1, PRMT1, PRPF19, PRPF3, PRPF31, PRPF38B, PRPF39, PRPF4, PRPF6, PRPS1, PRRC2A, PRRC2C, PSIP1, PSMA1, PSMA2, PSMA3, PSMA4, PSMA5, PSMA6, PSMA7, PSMB1, PSMB2, PSMB3, PSMB7, PSMC1, PSMC3, PSMC4, PSMC6, PSMD10, PSMD11, PSMD12, PSMD14, PSMD6, PSMD7, PSME1, PSME2, PSME3, PSMG1, PSPC1, PTBP1, PUF60, PUM3, PURB, PYGL, QKI, RAB10, RAB2A, RAB3GAP2, RAC1, RAD23A, RAD23B, RAD50, RAE1, RANBP1, RANBP2, RARS1, RASGRP2, RAVER1, RBM14, RBM15, RBM17, RBM22, RBM26, RBM27, RBM28, RBM3, RBM33, RBM39, RBMX, RCC1, RCC2, RCOR1, RECQL, RFC1, RFC2, RFC3, RFC4, RFC5, RHOA, RHOG, RNGTT, RNH1, RPA1, RPA2, RPL9, RPP30, RPS28, RPS29, RRM1, RSL1D1, RTCB, RTRAF, RUVBL2, S100A11, S100P, SAE1, SAFB, SAFB2, SAR1A, SARNP, SART1, SBDS, SCAF4, SCP2, SEH1L, SERF2, SF1, SF3A1, SF3A2, SF3B6, SFPQ, SIN3A, SLAIN2, SLBP, SLC25A5, SLC3A2, SLFN11, SMARCA4, SMARCC2, SMARCD2, SMARCE1, SMC1A, SMC2, SMC3, SMC4, SMCHD1, SMNDC1, SMS, SMU1, SND1, SNRNP200, SNRNP40, SNRNP70, SNRPA, SNRPA1, SNRPB2, SNRPD1, SNRPD2, SNRPD3, SNRPE, SNRPF, SNRPG, SNW1, SNX9, SORD, SPAST, SPR, SRM, SRP14, SRP19, SRP54, SRP68, SRP72, SRP9, SRRM2, SRSF7, SSB, SSBP1, SSRP1, STAT1, STAU1, STEEP1, STK10, STMN1, STRAP, SUB1, SUGP1, SUGP2, SUGT1, SUMO1, SUMO2, SURF4, SYK, SYNCRIP, TADA3, TALDO1, TAOK3, TARS1, TBCA, TBL1XR1, TCEA1, TCERG1, TCP1, TEX30, THAP11, THOC2, THRAP3, THYN1, TIAL1, TIMCC, TIPRL, TKT, TLN1, TM9SF3, TMA16, TMA7, TMED10, TMPO, TNPO2, TNPO3, TOGARAM2, TOMM34, TOP1, TOP2A, TOP2B, TP53, TP53BP1, TPI1, TPP2, TPT1, TPX2, TRIM25, TRIM33, TRIM4, TRIR, TRRAP, TSLIG2, TSLIG3B, TSN, TSNAX, TTC9C, TTF2, TTLL12, TUBB4A, TUBB4B, TUBG1, TUBGCP2, TUBGCP3, TWF2, TXLNA, TXLNG, TXN, TXNDC5, TXNL1, TXNRD1, U2SURP, UBA1, UBA2, UBE2I, UBE2K, UBQLN1, UBR5, UBTF, UBXN1, UCHL3, UNG, UPF1, UPF3B, USP14, USP22, USP39, VARS1, VASP, WARS1, WBP11, WDR74, WDR82, WIPF1, WRNIP1, XPO1, XPO5, XPOT, XRCC6, XRN2, YBX1, YY1, ZC3H11A, ZC3H15, ZFR, ZMAT2, ZNF207, ZRANB2, ZW10, ZYX

Column: mmc3.xlsx-Sheet1-Gene
Caption: See also Figures S3 and S4, **Table S4**  Table S4. CEBPA interactors detected with BioID, related to Figure 2, 3, and 4Stable C/EBPα BioID NB4 cell lines were treated for 24 h with biotin and +/− doxycycline. Biotinylated proteins were captured with neutravidin beads and analyzed with label free mass spectrometry. For each condition, 4 independent replicates were performed. Table contains p-values, BH corrected FDRs and LFQ based ratios of all C/EBPα interactors detected in BioID experiments. Bira = BirA ligase; p42 = C/EBPα p42 BirA; p30 = C/EBPα p30 BirA; p30_3L = C/EBPα p30 trR>L BirA; ctrl = C/EBPα p42 BirA seeded without doxycycline
Genes (545): AASDH, ACTL6A, ADNP, AGGF1, AHDC1, ANAPC1, ANLN, ANP32E, ANXA1, ARID1A, ARID1B, ARID2, ARID3A, ARID3B, ARK2N, ARNT, ASXL2, ATF1, ATF2, ATF3, ATF7, ATN1, ATXN1, ATXN1L, BACH1, BAHCC1, BAZ2A, BAZ2B, BBX, BCL11A, BCL7B, BCL9, BCL9L, BCOR, BCORL1, BEND3, BICRA, BICRAL, BLM, BPTF, BRCA1, BRD4, BRD9, BRIP1, C12orf43, C1orf52, C9orf78, CACTIN, CASP1, CASP8AP2, CBFB, CBX5, CBX8, CCAR1, CCDC174, CCNK, CCNT1, CCNT2, CD2BP2, CDC23, CDC73, CDCA5, CDK11B, CDK12, CDK13, CDK8, CDK9, CEBPA, CEBPB, CEBPD, CEBPE, CEBPG, CENPC, CHD3, CHD4, CHD6, CHD7, CHD8, CHD9, CHERP, CIC, CIZ1, CPSF4, CPSF6, CPSF7, CREB1, CREBBP, CSTF2T, CTCF, CTR9, CUX1, CWF19L2, DACH1, DAXX, DCAF5, DCAF7, DEAF1, DHX16, DIDO1, DNAJC8, DNTTIP1, DOT1L, DPF2, E2F8, E4F1, EBF3, EGR1, EHMT1, EHMT2, ELF1, ELF2, ELF4, ELK1, ELOA, EMSY, EP300, EP400, EPC2, ESS2, ETS1, ETV4, ETV5, ETV6, EYA3, FBRS, FBRSL1, FLI1, FLYWCH2, FOSL1, FOSL2, FOXJ3, FOXK1, FOXK2, FOXP1, FUBP1, FUS, GABPA, GABPB1, GATA1, GATA2, GATAD2A, GATAD2B, GFI1, GMEB1, GMEB2, GOPC, GPALPP1, GPS2, GSE1, GSK3B, GTF2E2, GTF2F2, GTF2I, GTF3C1, HCFC1, HCFC2, HDAC1, HDAC2, HDAC3, HDAC4, HIVEP1, HMCES, HMG20B, HNRNPUL1, HOMEZ, HOXA13, HOXD13, HSPA8, HSPA9, HTATSF1, IFI16, IK, IKZF1, IKZF3, IKZF5, INO80D, INTS12, IPO7, IPO8, IRF2, IRF2BP1, IRF2BP2, IRF2BPL, ISL2, IWS1, JDP2, JMJD1C, JUN, JUNB, JUND, KANSL3, KDM1A, KDM1B, KDM2A, KDM2B, KDM3A, KDM3B, KDM6A, KDM6B, KHDC4, KHSRP, KIAA1143, KIAA1958, KIF5B, KLF5, KMT2A, KMT2B, KMT2C, KMT2D, KNL1, KNSTRN, L3MBTL3, LCOR, LCORL, LDB1, LENG8, LEO1, LIN37, LIN52, LIN54, LIN9, LRIF1, MAFG, MAFK, MAML1, MASTL, MAX, MBD1, MBD2, MBD3, MECP2, MED1, MED12, MED13L, MED15, MED17, MED20, MED6, MED8, MEF2A, MEF2D, MEPCE, MGA, MIDEAS, MLLT6, MNAT1, MNT, MRNIP, MSANTD2, MSL1, MTA1, MTA2, MTA3, MYB, MYBL2, NAB1, NAB2, NACC1, NACC2, NAP1L1, NAP1L4, NCOA1, NCOA2, NCOA3, NCOA6, NCOR1, NCOR2, NELFA, NELFE, NFIC, NFIL3, NFRKB, NIPBL, NOL4L, NONO, NPAT, NR2C1, NR2C2, NSD1, NSD2, NSD3, NXF3, OGT, ORC2, PABIR2, PAF1, PALB2, PAXIP1, PBX2, PCF11, PCIF1, PHF12, PHF2, PHF21A, PHF3, PHF8, PIAS1, PITX1, PLAGL2, PML, POGZ, POU2F1, PPARG, PPHLN1, PPIL1, PPIL2, PPIL3, PPIL4, PPM1G, PPP4R3A, PPP4R3B, PPWD1, PQBP1, PRDM11, PRDM2, PRKRIP1, PRMT2IP, PROSER1, PRPF18, PRR12, PRRC2B, PSMC3IP, PTPN22, PYGO2, QKI, QRICH1, QSER1, RACGAP1, RAD21, RAD54L2, RAI1, RARA, RAVER1, RBAK, RBBP4, RBM10, RBM12, RBM15B, RBM17, RBM22, RBM27, RBM33, RBM48, RBM5, RBM6, RCOR1, RCOR3, RESF1, RFX1, RFX5, RFXAP, RLF, RMI2, RNF113A, RNF169, RNF2, RNGTT, RPA1, RPA2, RPA3, RPL5, RPUSD2, RREB1, RSRC2, RTF2, RUNX1, RUNX2, SAP130, SART1, SATB2, SCML2, SDCBP, SET, SETD2, SETX, SF1, SGF29, SIN3A, SIN3B, SIRT1, SKI, SKP1, SLBP, SLU7, SMARCA2, SMARCA4, SMARCB1, SMARCC1, SMARCC2, SMARCD1, SMARCD2, SMARCE1, SMNDC1, SNW1, SP4, SPAG5, SPAG7, SPEN, SPIN1, SS18L2, SSBP3, STAG1, STAG2, SUGP1, SUGP2, SYF2, TAF1, TAF10, TAF4, TAF5L, TAF6, TAF7, TAF9, TASOR, TBL1XR1, TCEA1, TCERG1, TCF12, TCF20, TCF3, TCF7L2, TDP2, TET1, TET2, TFAP2A, TFAP4, TGIF1, THAP4, THOC7, TLE3, TLE4, TLE5, TLK1, TLK2, TNRC18, TOPBP1, TP53, TRERF1, TRIM24, TRIM33, TRIR, TTC33, UBE2O, UBN1, UBN2, UBTF, UHRF2, UIMC1, UNCX, USF1, USF2, UVSSA, VEZF1, VGLL4, WAC, WAPL, WBP11, WBP4, WDR33, WDR5, WDR70, WIZ, WT1, XAB2, XRCC1, YEATS2, YJU2, YY1, YY2, ZBED4, ZBTB1, ZBTB10, ZBTB14, ZBTB21, ZBTB24, ZBTB3, ZBTB33, ZBTB34, ZBTB35, ZBTB39, ZBTB40, ZBTB44, ZBTB48, ZBTB9, ZC3H10, ZC3H14, ZEB1, ZEB2, ZFAND3, ZFP91, ZFR, ZHX2, ZHX3, ZKSCAN1, ZKSCAN3, ZKSCAN4, ZMAT2, ZMIZ2, ZMYM2, ZMYM3, ZMYM4, ZMYND8, ZNF121, ZNF136, ZNF141, ZNF143, ZNF148, ZNF174, ZNF184, ZNF195, ZNF217, ZNF24, ZNF280C, ZNF281, ZNF286A, ZNF292, ZNF3, ZNF316, ZNF318, ZNF362, ZNF384, ZNF414, ZNF451, ZNF48, ZNF503, ZNF507, ZNF516, ZNF592, ZNF609, ZNF618, ZNF629, ZNF644, ZNF652, ZNF655, ZNF680, ZNF687, ZNF691, ZNF770, ZNF787, ZNF8, ZNF845, ZRANB2, ZSCAN21, ZSCAN25, ZSCAN30
